Gene lists read by software from the paper's tables and supplementary files (Rummagene). Names were converted to human gene symbols, whatever the organism studied; row order is not kept.

Genes (40): CARD6, CD300A, CEP152, CLEC7A, CLRN1, FZD5, GCNT1, HLA-DPB1, HLA-DRB1, HLA-G, HPN, HSPA1A, HTR7, ID1, IGFL3, IL15RA, INPP5D, IRF4, ITPRIP, KNL1, KRT8, LBP, LCP1, LPAR3, MYOCD, PIK3R6, PIM2, SFRP2, SOX15, TEX15, TEX19, TLR3, TNFRSF1B, TNNT2, TOP2A, TP73, TRAF5, TULP2, XRCC2, ZIC3
Column: mmc2.xlsx-Table_S1B-Unnamed_181

Genes (42): AJUBA, APOL3, CCN1, CD300A, CECR2, CLEC7A, COL14A1, EAF2, FOLR1, FOXA2, HCK, HCLS1, HELLS, HK2, HLA-DQA1, HLA-DRA, HLA-DRB5, HMGA1, HMGA2, HPN, ICAM1, ID3, IL18, IL2RB, ITGA1, KRT17, LCK, LPAR3, LPIN3, LYN, MYOCD, PROK2, PRR11, SFN, SIX4, SP110, TEAD4, TSLP, UCP2, VASP, VAV1, WNT3A
Column: mmc2.xlsx-Table_S1B-Unnamed_182

Genes (41): ARHGEF16, CCL28, CCN1, CLEC7A, FOXA2, HCLS1, HDAC1, HHEX, HLA-DRB1, HLA-G, HMGA2, HMX2, HTR7, ICAM2, IL2RB, IL4R, IL6, INPP5D, IRAK3, ITGA2, KDR, KRT18, ORC6, PHLDB2, PIK3R5, REEP4, SH3BP1, SKA3, SPINT1, STIL, TBX3, TEAD3, TRIP6, TWIST2, UGT3A2, UPK1B, VAV1, VCL, VWF, XRCC2, ZIC5
Column: mmc2.xlsx-Table_S1B-Unnamed_183

Genes (37): ARHGAP30, CCL28, CD2AP, CD300A, CLEC7A, CLSPN, COL14A1, CRIPTO, EZR, HCK, HLA-DRB5, HSD11B2, HTR1D, ICAM1, ICAM3, IL4R, IL6, IRF4, ITGA5, ITPRIP, KRT19, LTBR, MAD2L1, PIM2, RCC2, SBK2, SIM1, SPN, SYNE4, TERF1, TGIF2, TNFAIP6, TP73, TRIM15, TRIM6, VIL1, ZIC5
Column: mmc2.xlsx-Table_S1B-Unnamed_184

Genes (36): CDCA5, CECR2, CLEC6A, COL14A1, CXCR2, EZR, FOXA2, FZD5, GATA6, HCLS1, HFE, HLA-DMA, HLA-DRB1, HLA-F, ICAM1, ICAM4, IL15RA, IL6, ITGAM, LYN, MYOCD, OIP5, SBK2, SIX1, SLC2A9, ST14, SYDE1, TEK, TFAP2C, TNFRSF1B, TRIM54, TRIM6, VAV1, WNT3A, XRCC2, ZIC2
Column: mmc2.xlsx-Table_S1B-Unnamed_185

Genes (40): ARHGEF5, B4GALT1, CD2AP, CXCR2, ELL3, FOXA2, FOXA3, HCK, HDAC1, HHEX, HLA-DMA, HLA-DOA, HSPA1A, HTR3A, ICAM2, ID1, IL18, IL2RB, IL6, ITGAX, KDR, LCK, OSCAR, PHLDB2, PLK4, SIX4, SYDE1, TERF1, TK1, TTK, TWIST2, TYMS, VAV1, VCL, VIL1, VWF, WNT3A, XG, ZIC2, ZIC3
Column: mmc2.xlsx-Table_S1B-Unnamed_186

Genes (36): CCN1, CRIPTO, EZR, FOXA3, GJA1, HEY2, HLA-DQA1, HLA-DRA, HLA-DRB5, HLA-G, HNF4G, HSPA2, HTR7, ICAM1, ICAM3, IDO1, IL18, IL2RB, IL6, ITGAM, ITGB4, KDF1, KDR, LBP, LCP1, PDPN, PIK3R6, SACK1H, SSTR5, TERT, TGIF2, TJP3, TP73, TUBA4A, UCP2, VCL
Column: mmc2.xlsx-Table_S1B-Unnamed_187

Genes (37): CCN1, CLEC7A, DDX39B, ECSCR, EZR, FBXO43, HFE, HLA-DRB1, HLA-G, HMGA1, HPN, HPSE, HTR3A, ICAM1, ICAM2, ICAM4, IDO1, IL4R, INPP5D, ITGA2, KLKB1, LCK, LEFTY2, LLGL2, SACK1D, SBK2, SOX15, TEK, TOP2A, TRIM25, TYMS, UGT3A2, VAV1, VWF, WNT3A, XIRP2, ZIC5
Column: mmc2.xlsx-Table_S1B-Unnamed_188

Genes (38): APOBEC3G, CD2AP, CENPN, CXCR2, DDX39B, FOXA2, GFAP, GLI1, HAUS8, HFE, HSD11B2, HSPA1A, HTR7, ICAM1, ICAM2, ICAM3, IL6, INPP5D, IRF4, ITGA1, ITGA5, KDR, KLKB1, LCK, LHCGR, LPAR3, MYOCD, P2RX2, PROK2, SKA3, TERF1, TGFBR2, TRIM6, TSPYL5, UNG, USP18, VWF, ZFP36
Column: mmc2.xlsx-Table_S1B-Unnamed_189

Genes (36): ANKRD1, B4GALT1, CALR3, CXCR2, EZR, FOXA2, FOXA3, HHEX, HLA-DPA1, HLA-DRB5, HSPA1A, HSPA2, ICAM1, ICAM2, ICAM3, ICAM4, IL18, IL4R, IRF6, ITGA1, ITGA5, ITGB4, KRT17, LIF, MAD2L1, MCM8, MUC16, MYOCD, PIK3R6, RAB25, SLC26A6, SYK, TERT, TGFBR3, TRIM6, UCMA
Column: mmc2.xlsx-Table_S1B-Unnamed_190

Genes (38): ARHGEF5, CCL28, CD248, CD300A, COL18A1, CXCR2, EZR, FGF23, FZD5, GATA6, GJA1, HLA-DPB1, HMGA1, HNF4G, HPN, HTR3A, ICAM1, ICAM2, ICAM3, ICAM4, ID1, IDO1, IL18, IL2RB, IRF6, ITGA2, ITGA5, LAMC1, LEFTY2, LIF, OIP5, PROK2, SLC26A6, SMO, SYDE1, TBXT, TULP1, WNT3A
Column: mmc2.xlsx-Table_S1B-Unnamed_191

Genes (38): CBLC, CCN1, CD177, COL14A1, FGF23, FOXA3, HLA-DQA1, HMGA1, HTR7, ICAM3, ICAM4, IL18, IL4R, IL6, INPP5D, IRF8, ITGA5, KDR, LAMC2, LBP, LTBR, RASSF6, RHBDF1, RTKN2, SETSIP, SNAI1, SSTR5, SYDE1, TGFBR2, TRABD2B, TYMS, UCP2, UNG, VIL1, WEE1, WNT3A, XG, ZIC2
Column: mmc2.xlsx-Table_S1B-Unnamed_192

Genes (34): ACTL8, CENPK, DOCK8, EZR, FZD5, GPC3, HLA-DQB1, HMGA2, HSPA1A, ICAM1, ICAM4, ID1, IL2RB, IL6, ITGA1, KDR, LBP, LCK, LHX4, LYN, MYOCD, PIK3R6, SACK1H, SOX15, SOX17, SPATA31C1, SPATA31E1, TGFBR3, TLR2, TRIM6, UNG, XRCC2, ZC3HAV1, ZNF296
Column: mmc2.xlsx-Table_S1B-Unnamed_193

Genes (37): ALX1, ARHGEF5, CCN1, CD300A, COL18A1, CXCR2, GLI1, GRB7, HSPA2, HTR7, ID1, IL18, IL2RB, IL4R, IRF8, ITGA2, ITGA5, ITGB4, KNL1, KRT18, LCAT, LHX4, LIF, PIK3R6, PROK2, RCC2, SETSIP, SPINT1, SYNE4, TLR3, TTK, UCP1, VASP, WNT3A, ZFP36, ZIC2, ZNF296
Column: mmc2.xlsx-Table_S1B-Unnamed_194

Genes (35): AURKA, CCN1, CD248, CHEK2, EZR, FGF23, FZD5, HAUS8, HLA-DRA, HTR7, ICAM1, ID1, IL17RC, IL4R, IL6, ITGA5, KDR, KRT18, LAMC1, LCN2, LOXL2, MYOCD, NRK, PIK3R6, PRKD3, RASSF6, SYDE1, TRIM15, TRIM25, UCP2, VAMP5, VAV1, WNT3A, ZC3HAV1, ZIC2
Column: mmc2.xlsx-Table_S1B-Unnamed_195

Genes (37): CCN1, CD248, CENPH, CNFN, COL14A1, CRIPTO, DDX39B, DOCK8, EZR, HEY2, HLA-DRB1, HSD11B2, HSPA2, HTR7, ID1, ID3, IL15RA, IL4R, IL6, IRF8, ITGA1, ITGAD, ITGAM, KDR, KRT8, LBP, LCP1, LTBR, LYN, NCAPG, RINL, SGO2, SLC26A6, SYK, TLR2, WNT3A, ZIC3
Column: mmc2.xlsx-Table_S1B-Unnamed_196

Genes (34): CLRN1, CXCR2, DBF4, DOCK8, FBXO43, GATA6, HLA-DRB5, HSH2D, HSPA2, ICAM1, ID1, IL18, IL2RB, IL4R, IL6, ITGA2, ITGAM, ITGAX, KDR, KIF18B, KRT19, LCK, LHX4, LPIN3, LYN, PROK2, SLC26A6, TACSTD2, TBXT, TEK, TLR3, TRIM15, UCMA, XRCC2
Column: mmc2.xlsx-Table_S1B-Unnamed_197

Genes (36): CCN1, CHEK2, CXCL1, DIAPH3, EME1, EZR, HLA-F, ICAM2, ID3, IDO1, IL18, IL4R, IL6, IRAK3, ITGA5, ITGAX, ITGB4, KDF1, KIF18B, KIF4A, KRT17, KRT18, LCK, LCP1, LDHA, LHCGR, NRK, PHLDB2, PLXND1, SALL4, TAF4B, TEX19, TRABD2B, VASP, ZFP36, ZIC2
Column: mmc2.xlsx-Table_S1B-Unnamed_198

Genes (34): ARHGEF5, CD248, CXCL3, DPEP3, FOSL1, GCNT1, HEY2, HLA-G, ICAM3, IDO1, IL18, IL6, INPP5D, ITGA1, ITGB4, ITPR3, KIF4A, KIFC1, LDHA, LIF, OLIG3, PIK3R6, PROK2, RAB25, SACK1D, SBK2, SFN, SLC26A6, TNS4, VIL1, VRK2, ZBTB42, ZIC2, ZIC5
Column: mmc2.xlsx-Table_S1B-Unnamed_199

Genes (34): CCN1, CLEC7A, DOCK8, EZR, FGF23, FOSL1, FZD5, HMGA2, HSH2D, ICAM4, ICOSLG, IDO1, IL18, IRF4, IRF6, ITGA2, ITPR3, KDR, KNL1, KRT17, LOXL2, MYOCD, PIK3R6, SALL4, SIX4, SLC26A6, SLC7A8, SYCP1, TNFRSF1B, TRIM25, VWF, WEE1, ZC3HAV1, ZFP36
Column: mmc2.xlsx-Table_S1B-Unnamed_200

Genes (35): ALX1, APOBEC3G, BSND, CCN1, HCK, HMGA2, ICAM1, IDO1, IL18, IL6, IRAK3, IRF4, IRF8, ITGA1, ITGA2, ITGA5, ITPR2, KIF15, KRT8, LAMC2, LBP, LCK, LOXL2, LTBR, LYN, MYOCD, PPP1R13L, RAB25, SFN, TBX3, TGFBR2, TRIM25, VWF, WNT3A, ZIC2
Column: mmc2.xlsx-Table_S1B-Unnamed_201

Genes (36): ARHGAP40, CD248, FOSL1, HPSE, ICAM1, ID1, IL18, IL4R, ITGA1, ITGA2, ITGAD, ITGAM, ITPR2, ITPR3, KDR, KIF15, KIF2C, LDHA, LHX4, LOXL2, LPO, LTBR, LYN, MYOCD, NECTIN4, PIM2, SACK1D, SALL4, SP110, TACSTD2, TGFBR3, TNS4, TOP2A, TRIM6, XRCC2, ZIC3
Column: mmc2.xlsx-Table_S1B-Unnamed_202

Genes (35): CD177, CNMD, COL18A1, EPCAM, FOSL1, HCLS1, HSPA1A, IL4R, IL6, IRF4, IRF8, ITGA2, ITGA5, ITGAM, ITGAX, ITPR2, ITPR3, KCNS1, KRT19, LCP1, LIF, LPIN3, LYN, PHLDB2, PIK3R6, SETSIP, SGO2, ST14, SYDE1, TACSTD2, TBX3, TNFRSF1B, TRIM15, TRIM25, WNT3A
Column: mmc2.xlsx-Table_S1B-Unnamed_203

Genes (32): ARAP3, B4GALT1, CCN1, CDT1, CLEC6A, CXCR2, DOCK8, EPCAM, FGF23, FOSL1, HCK, HDAC1, HMGA2, ID1, IL2RB, IL6, IRF4, ITGA1, ITGA5, ITGAD, ITGAX, ITPR2, ITPR3, KCNS3, KDR, LIF, MAD2L1, PIM2, SACK1D, SOX17, VAV1, WNT3A
Column: mmc2.xlsx-Table_S1B-Unnamed_204

Genes (31): APOBEC3F, ARHGEF5, CECR2, CXCR2, DDX39B, FBXO43, GJA1, HMGA2, IL4R, IRF6, ITGA2, ITGAD, ITGAM, ITGB4, ITPR3, KDR, KRT19, KRT8, LHCGR, LLGL2, LTBR, MAD2L1, MYOCD, PROK2, SMAD6, SYNE4, TIE1, TOP2A, TP73, TWIST2, ZC3HAV1
Column: mmc2.xlsx-Table_S1B-Unnamed_205

Genes (28): ALX1, ARHGEF39, CENPH, CRIPTO, DDX39B, FZD5, GJA4, HCLS1, HELLS, HTRA3, ICAM1, IL15RA, IL2RB, IL6, ITGA2, ITGAM, ITGAX, ITPR2, ITPR3, KIF11, LAMC1, LBP, LYN, M1AP, MYOCD, RHBG, SMAD6, UBE2C
Column: mmc2.xlsx-Table_S1B-Unnamed_206

Genes (29): BSND, EPCAM, GJA5, HDAC1, ICAM2, IDO1, IL18, IL4R, IRF4, ITGAX, ITGB4, ITPR3, KIF11, KIFC1, LBP, LCAT, LCK, LHCGR, LIF, PSKH2, RNF212, SETSIP, SLC26A6, TACSTD2, TEK, TLR2, TRAF5, TSPYL5, WNT3A
Column: mmc2.xlsx-Table_S1B-Unnamed_207

Genes (28): CXCL1, CXCR2, EPCAM, FZD5, GJB2, HK2, ICAM3, IDO1, IL6, INPP5D, ITGB4, KCNN2, KDR, KIF18B, KIFC1, KNL1, LCK, LCN2, LHCGR, LLGL2, LTBR, MAD2L1, NECTIN4, SLC26A6, TEX15, TMPRSS2, TP73, ZNF217
Column: mmc2.xlsx-Table_S1B-Unnamed_208

Genes (26): BCAM, FZD5, GPC3, HELLS, HPN, IL18, IL2RB, INPP5D, IRF4, IRF8, KCNS1, KRT8, LCP1, LDHA, LIF, M1AP, PHLDB2, SBK2, SETSIP, SMAD6, TERF1, TERT, TNFAIP6, TRIM15, WNT3A, ZC3HAV1
Column: mmc2.xlsx-Table_S1B-Unnamed_209

Genes (25): AJUBA, CLEC6A, CXCL3, FGF23, FOSL1, FZD5, GLI1, IL18, IRF4, KCNS3, KIF4A, KLKB1, KRT19, LIF, LY75, NCAPH, NECTIN4, OLIG3, SMAD6, SP110, SPATA31E1, TRAF5, TRIM15, UCP2, WNT3A
Column: mmc2.xlsx-Table_S1B-Unnamed_210

Genes (26): DDX39B, DOCK8, FGF23, GRPR, HCK, HK2, IDO1, ILDR1, ITGA1, ITGA2, ITPR3, KDR, LBP, LHCGR, LLGL2, LOXL2, LYN, NECTIN4, NRK, TRIM15, TRIM25, TRIM54, UNG, WNT3A, ZFP36, ZWINT
Column: mmc2.xlsx-Table_S1B-Unnamed_211

Genes (25): ADAMTS16, ARHGEF5, DOCK8, FGF23, FZD5, HMGA2, HPN, HSPA1A, IDO1, ITGA5, ITGB4, KDF1, KDR, LCK, LTBR, LYN, PIK3R6, PLAAT3, RAB25, RHBG, SETSIP, TACSTD2, TFAP2C, TRIM15, TRIP6
Column: mmc2.xlsx-Table_S1B-Unnamed_212

Genes (24): APLF, CD300A, CDT1, CLEC6A, COBL, DDX39B, DOCK8, FZD5, IL2RB, INPP5D, KRT17, LCP1, LHCGR, LYN, MUC16, NCCRP1, RGL3, SKA3, SUSD2, TACSTD2, TM4SF1, UCP2, VAV1, WNT3A
Column: mmc2.xlsx-Table_S1B-Unnamed_213

Genes (24): ARHGEF5, CHEK2, EPCAM, HLA-DRB1, HMGA2, HTRA3, IL4R, IRF4, JPH2, KCNS1, KDR, KRT17, LAMC1, LIF, LTBR, MAD2L1, MUC16, PROK2, SGO2, SMAD6, TBXT, TGFBR2, UNG, WNT3A
Column: mmc2.xlsx-Table_S1B-Unnamed_214

Genes (21): AJUBA, BCAM, CD2AP, FGF23, HSPA1A, IL6, IRF6, JPH2, KCNS3, KDF1, KDR, LAMC1, LAMC2, LCK, LOXL2, PHLDB2, SACK1D, SALL4, STRA6, TGFBR3, VIL1
Column: mmc2.xlsx-Table_S1B-Unnamed_215

Genes (18): APELA, DDX39B, DIAPH3, FOSL1, ICAM1, ITGAD, KDR, KIF11, LAMC2, LBP, LCK, LY75, LYN, SKA1, SLC26A6, TAGLN, TGIF1, VAV1
Column: mmc2.xlsx-Table_S1B-Unnamed_216

Genes (19): APLF, ARHGEF5, CCL28, COL18A1, CXCR2, EPCAM, ID1, ITGAM, KIFC1, LCK, LCN2, LCP1, LHCGR, LIF, LYN, MYO18B, PROK2, TOP2A, TRIM15
Column: mmc2.xlsx-Table_S1B-Unnamed_217

Genes (20): BARX1, CRIP3, FGF23, FOSL1, GUCY2C, HDAC1, HSPA1A, ID3, ITPR2, KNL1, LCK, LCP1, LHCGR, LIF, OLIG3, RAB25, SMAD6, TACSTD2, VIL1, ZC3HAV1
Column: mmc2.xlsx-Table_S1B-Unnamed_218

Genes (18): CLEC6A, CLRN1, CRIP3, FGF23, HMGA2, ICAM1, IL18, ITPR3, KRT17, KRT8, LGALS12, LIF, LLGL2, LOXL2, SFN, TLR2, TM4SF1, TP73
Column: mmc2.xlsx-Table_S1B-Unnamed_219

Genes (16): ALX1, APOBEC3F, ARHGEF5, BCAM, FGF23, HELLS, HEY2, HMGA2, ID1, KRT17, LHX4, LOXL2, TBX6, TRIM25, VASP, XRCC2
Column: mmc2.xlsx-Table_S1B-Unnamed_220

Genes (17): BCAM, EPCAM, FZD5, HHEX, HMGA2, ID3, IDO1, KRT19, LBP, LLGL2, LOXL2, LYN, SP110, TBX3, TNFRSF1B, TRIM54, VAV1
Column: mmc2.xlsx-Table_S1B-Unnamed_221

Genes (17): ALX1, CCN1, FOSL1, HCK, ILDR1, IRF4, LAMC1, LCK, LGALS12, LTBR, LYN, ORC6, SMAD6, TACSTD2, TMC1, TRIM15, VCL
Column: mmc2.xlsx-Table_S1B-Unnamed_222

Genes (14): CD2AP, CLEC6A, EPCAM, HCLS1, IRF6, ITPRIP, LCN2, LHCGR, LIF, LYN, PROK2, TACSTD2, TCF15, XRCC2
Column: mmc2.xlsx-Table_S1B-Unnamed_223

Genes (14): ALX1, CECR2, EPCAM, HDAC1, ITGA2, LBP, LCP1, M1AP, MYOCD, OIP5, PHLDB2, SMAD6, SP110, VIL1
Column: mmc2.xlsx-Table_S1B-Unnamed_224

Genes (13): CCN1, CNMD, EZR, FOSL1, IL2RB, LCK, LIF, LOXL2, LXN, PHLDB2, SMAD6, TP73, TTK
Column: mmc2.xlsx-Table_S1B-Unnamed_225

Genes (13): CDHR4, HHEX, HTR1D, IL6, ITGAM, ITPRIP, LCN2, LLGL2, LOXL2, LYN, SMAD6, SOX17, TUBA4A
Column: mmc2.xlsx-Table_S1B-Unnamed_226

Genes (11): CDHR4, CRIPTO, ICAM1, ITGAX, LCP1, MYOCD, PHLDB2, SBK2, TACSTD2, TRAF5, TYMS
Column: mmc2.xlsx-Table_S1B-Unnamed_227

Genes (10): APLF, CXCR2, HAUS8, HLA-DPA1, ID1, IL2RB, ITPR2, PHLDB2, SMAD6, TEK
Column: mmc2.xlsx-Table_S1B-Unnamed_228

Genes (9): HLA-DPB1, HSPA2, IL18, IL6, ITPR3, LIF, SACK1H, SMAD6, TFAP2C
Column: mmc2.xlsx-Table_S1B-Unnamed_229

Genes (8): APOBEC3F, FGF23, HLA-DQA1, IDO1, SBK2, TEX19, TGFBI, ZIC2
Column: mmc2.xlsx-Table_S1B-Unnamed_230

Genes (8): CCN1, CXCR2, EZR, HLA-DQB1, INPP5D, KLKB1, LTBR, TGFBR2
Column: mmc2.xlsx-Table_S1B-Unnamed_231

Genes (8): CD300A, GINS3, IL18, IL2RB, ITGA1, LY75, TGFBR3, TRIM15
Column: mmc2.xlsx-Table_S1B-Unnamed_232

Genes (8): CLEC6A, HLA-DRB1, IDO1, IL6, ITGA5, LYN, TGIF1, WEE1
Column: mmc2.xlsx-Table_S1B-Unnamed_233

Genes (8): COL18A1, CXCR2, FZD5, HLA-DRB5, ID3, INPP5D, LBP, SMAD6
Column: mmc2.xlsx-Table_S1B-Unnamed_234

Genes (7): HLA-G, IL18, ITGA1, LCK, TIE1, WNT3A, XRCC2
Column: mmc2.xlsx-Table_S1B-Unnamed_235

Genes (7): HEY2, HPSE2, ITGA5, KDR, LCN2, SYNE4, TRIM25
Column: mmc2.xlsx-Table_S1B-Unnamed_236

Genes (7): FOSL1, FZD5, HMGA1, INPP5D, KRT8, SYDE1, TNNC1
Column: mmc2.xlsx-Table_S1B-Unnamed_237

Genes (7): AJUBA, CENPH, FGF23, HMX2, KIF4A, LHX4, WNT3A
Column: mmc2.xlsx-Table_S1B-Unnamed_238

Genes (7): FBXO43, FOXA3, ITGA1, KDR, KRT18, LPO, TNNT2
Column: mmc2.xlsx-Table_S1B-Unnamed_239

Genes (7): CD248, HCK, ITGA2, KRT8, LTBR, MYOCD, TTK
Column: mmc2.xlsx-Table_S1B-Unnamed_240

Genes (7): DOCK8, HDAC1, HPN, ITGA5, KIF18B, LHX4, LY75
Column: mmc2.xlsx-Table_S1B-Unnamed_241

Genes (6): ITGAM, KRT18, LCK, LYN, PROK2, TP73
Column: mmc2.xlsx-Table_S1B-Unnamed_242

Genes (6): CD248, HHEX, ID1, ITGAX, LCN2, SBK2
Column: mmc2.xlsx-Table_S1B-Unnamed_243

Genes (6): APELA, CCN1, DOCK8, ITGB4, KIF4A, LDHA
Column: mmc2.xlsx-Table_S1B-Unnamed_244

Genes (6): FOSL1, FOXA2, IRF6, LCK, TSPYL5, WNT3A
Column: mmc2.xlsx-Table_S1B-Unnamed_245

Genes (6): FOXA3, HMGA2, KIF15, LCN2, MYOCD, NECTIN4
Column: mmc2.xlsx-Table_S1B-Unnamed_246

Genes (5): IL4R, LDHA, LTBR, SACK1D, TYMS
Column: mmc2.xlsx-Table_S1B-Unnamed_247

Genes (6): FOSL1, HPN, IL6, KDR, LYN, SGO2
Column: mmc2.xlsx-Table_S1B-Unnamed_248

Genes (6): CDT1, CXCR2, EPCAM, HMGA2, RAB25, UPK1B
Column: mmc2.xlsx-Table_S1B-Unnamed_249

Genes (6): COL14A1, DDX39B, IL18, LHX4, LTBR, MAD2L1
Column: mmc2.xlsx-Table_S1B-Unnamed_250

Genes (6): CD248, CLRN1, IDO1, KIF11, LYN, SMAD6
Column: mmc2.xlsx-Table_S1B-Unnamed_251

Genes (5): CD177, EPCAM, INPP5D, KIFC1, VASP
Column: mmc2.xlsx-Table_S1B-Unnamed_252

Genes (5): DOCK8, IRF6, KNL1, MAD2L1, VCL
Column: mmc2.xlsx-Table_S1B-Unnamed_253

Genes (5): ARHGEF5, ITGA1, KRT18, PROK2, SMAD6
Column: mmc2.xlsx-Table_S1B-Unnamed_254

Genes (412): ABTB2, ACADM, ACADVL, ADAMTS3, ADARB1, ADCYAP1, ADGRL2, ADRA1B, AHCYL1, AKAP8L, AKAP9, AKIRIN1, AMD1, ANKDD1A, ANKRD26, APLN, ARC, ARFGEF3, ARG2, ARID5B, ARIH1, ARMCX3, ARMCX4, ATAD2B, ATF3, ATG101, ATG16L1, ATL2, ATP1B1, ATP2B1, ATP8B2, B3GALNT2, B4GALT3, BACH2, BAHCC1, BAIAP2, BDNF, BICRAL, BTAF1, CABLES1, CAMTA1, CAPRIN2, CBARP, CBX4, CCDC184, CCDC9, CCNH, CD46, CEBPG, CEBPZ, CEMIP, CEP43, CEP97, CHAC1, CHTF8, CHTOP, CIC, CILK1, CITED1, CLDND1, CLK1, CLK4, CLN8, CNTN3, COL7A1, COX19, CREB3L2, CREBRF, CREBZF, CRH, CRY1, CRY2, CSGALNACT2, CSRNP1, CSRNP2, CSRNP3, CXXC4, CYB5D2, DDIT4, DDX18, DDX21, DDX27, DDX28, DIO3, DLK1, DNMBP, DPH1, DUSP3, DUSP4, DUSP5, DUSP8, ECD, ECEL1, EGR1, EIF4A3, ELAVL2, ELL2, ELOVL5, ELOVL7, EPHA7, ERF, ERRFI1, ESYT2, ETF1, ETS2, ETV5, F2RL1, FADD, FAM117B, FAM13B, FAM167A, FAM222A, FAT4, FBXO22, FBXO34, FGD3, FGFR1, FOS, FOSB, FOSL2, FRAT1, FRAT2, GABRA1, GABRA4, GABRQ, GAD2, GADD45A, GADD45B, GATD3, GCH1, GEM, GNB4, GNL1, GNL2, GOLGA8A, GORASP1, GPR137C, GPR3, GPR50, GPR68, GRIN3A, GTF2A1, GTF2H3, HCFC2, HDAC5, HECA, HES5, HIVEP2, HK2, HNRNPU, HOMER1, HS3ST2, HSPA14, HTR2A, IDI1, IFNGR1, IFRD1, IGF1R, IGFBP4, ING2, INPP5J, INSYN2A, IQSEC3, IRF2BP2, ITPRID2, JARID2, JDP2, JMY, JOSD1, JUNB, JUND, JUP, KATNBL1, KCNA1, KCNC2, KCNK9, KCTD20, KHDC4, KIF1C, KIF26A, KLF11, KLF6, KLF7, KLHL13, KLHL22, KLHL24, KPNA2, L3MBTL1, LBH, LENG8, LIMK2, LMNA, LONRF1, LPCAT1, LRCH2, LRCH4, LRRC20, LRRC4, LRRC49, LRRN2, LUC7L3, LURAP1L, LZTFL1, LZTS1, MAFF, MAGEL2, MAK16, MAN2A2, MAPKAPK2, MBLAC2, MCHR1, MED23, MEF2D, MIDN, MKLN1, MLLT3, MSH6, MTF2, MXD4, NAA25, NAB1, NAB2, NAMPT, NBR1, NDEL1, NECTIN2, NEU1, NFIL3, NKD2, NOAZFP, NOP2, NPAS4, NPHP4, NPPC, NPTX1, NR4A1, NR4A3, NRBP2, NUDT12, NUP50, NUP98, NYNRIN, OPRL1, OTUD3, PAK1, PAM, PAXBP1, PCSK1, PDE10A, PDE3A, PDE4B, PDZRN3, PER1, PER2, PHF1, PHF13, PHIP, PHLDA1, PIM3, PLEKHH3, PLPBP, PMEPA1, PNMA8B, PNN, POFUT2, POLD3, PPFIA1, PPP1R12C, PPP1R15A, PPTC7, PRKACB, PRMT9, PRPF4, PTCHD1, PTP4A1, PTPN1, RABGEF1, RAE1, RAPGEF5, RARA, RASD1, RBM33, RCL1, RCOR1, RELB, RELT, REM2, REPS2, RGS16, RGS2, RGS4, RGS7BP, RHOQ, RIOX1, RND1, RNF122, RNF19A, RNPC3, RTL1, RTL5, RTN4RL1, RYBP, SAMD4A, SAMD4B, SCG2, SEC24D, SERTAD1, SESN2, SF1, SF3A1, SGMS2, SH3PXD2B, SIAH2, SIK1, SIK2, SIK3, SLC20A1, SLC25A25, SLC25A33, SLC2A3, SLC39A14, SLC43A2, SLC45A4, SLC6A17, SLC7A1, SLC7A5, SLC7A8, SNRK, SOCS7, SORBS2, SORL1, SOX21, SPAG4, SPATA2L, SPECC1L, SPRY2, SPRY4, SRPRA, ST8SIA4, STAC2, STC1, STC2, STK40, STOML1, STX16, SV2C, SYAP1, SYNE1, SYNE2, TAF5, TASOR, TEAD1, TENT4A, TENT4B, TENT5A, TES, TFDP2, TFRC, TLE3, TMEM169, TMEM17, TMEM187, TMEM198, TMEM200A, TNFRSF10B, TNFRSF12A, TP53INP2, TPM4, TRERF1, TRIB1, TRIM27, TRIM68, TRMT9B, TSPYL2, TSPYL4, TTBK1, TTC14, TUNAR, UAP1, UBALD2, UBE2O, UNKL, UPF3B, USP36, USP7, VEGFA, VGF, WHRN, WSB1, XBP1, YME1L1, YPEL1, YPEL2, ZBTB11, ZBTB35, ZC3H4, ZDBF2, ZFC3H1, ZFP36L1, ZFP36L2, ZHX2, ZKSCAN1, ZMYND8, ZNF10, ZNF275, ZNF331, ZNF449, ZNF598, ZNF621, ZNF697, ZNF737, ZNF775
Column: mmc6.xlsx-Table_S5A-Hs_Mm_4h_Bic_4AP
Caption: after Bic/4AP addition to the 7-week hiPSCd neuron/mouse primary hippocampal neuron co-culture (Figure 6A; **Table S5**)  Table S5. DESeq2 Results Showing Human Genes with Significantly, i.e., with padj < 0.1, Changed RNA Expression Levels in Response to 4 hr of Bicuculline and 4-aminopyridine Treatment, Related to Figure 6DESeq2 results showing human genes with significantly (padj < 0.1) changed RNA expression levels in response to four hours of Bic/4AP-treatment of 7 weeks differentiated hiPSCd neurons in co-culture with mouse primary hippocampal neurons. DESeq2 results showing human genes with significantly (padj < 0.1) changed RNA expression levels in response to four hours of Bic/4AP-treatment of 10 weeks differentiated hiPSCd neurons

Genes (208): ADARB1, ADCYAP1, ADRA1B, AFAP1L2, AMOTL2, ARG2, ARHGEF37, ARID5B, ATG16L1, ATL2, ATP1B1, ATP2B1, B3GALNT2, BAIAP2, BBC3, BDNF, BICRAL, BTG2, C14orf93, CALCB, CAMTA1, CBARP, CCDC184, CEMIP, CEMIP2, CEP43, CHTF8, CIB1, CITED1, CLK3, CLK4, CNTN3, CORO2A, COX19, CPEB3, CPOX, CRACDL, CRY1, CSRNP1, DCLK1, DDHD1, DDX28, DIO3, DIXDC1, DNAAF9, DSEL, DUSP1, DUSP10, DUSP16, DUSP4, DUSP5, DYRK1B, ELOVL5, ENTPD7, ESRRA, ESYT2, ETF1, ETV5, F2RL1, FAM167A, FAN1, FBXO34, FGD3, FOSL2, FRAT1, FRAT2, GABRA4, GABRQ, GAD2, GCH1, GCNT1, GEM, GLA, GLDC, GNB4, GNL1, GPR26, GPR50, GPR68, GRB10, HMGCL, HOMER1, HS3ST1, HS3ST2, HTR2A, IFRD1, ILRUN, INSYN2A, IQSEC3, JARID2, JUN, KCNA4, KCNA5, KCNK1, KCNK9, KCTD20, KLF11, KLF5, LBH, LFNG, LGI2, LIMK2, LMNA, LRFN5, LRRC4, MAGEL2, MAP2K5, MFAP3L, MIDN, MKS1, MSANTD1, NAB1, NAB2, NDEL1, NFATC2, NHEJ1, NPTX1, NR4A1, NR6A1, NUP98, OSBPL3, PCSK1, PCYT1B, PDCD4, PDE10A, PDE3A, PEG10, PER1, PITHD1, PITPNC1, PLCH1, PMEPA1, PNRC1, POLD3, PPP1R10, PRPF4, PSMC3IP, PTCHD1, PTPRR, RABGEF1, RAE1, RARA, RASGRP3, RASSF8, RCL1, RELB, RELT, REM2, RETREG3, RFX4, RGS2, RGS4, RIN2, RND1, RPS6KA3, RRP1, RTL5, RTP1, SCG2, SCN1B, SELENOI, SFMBT2, SHC4, SIK1, SIK2, SIK3, SLC12A2, SLC20A1, SLC29A3, SLC6A17, SMARCAL1, SNCAIP, SORBS2, SOX1, SOX21, ST3GAL1, ST6GAL1, STAC2, STC1, SUOX, TCEAL5, TENT4A, TENT5A, TFDP2, TFRC, TMEM200A, TNFRSF9, TP53, TP53INP2, TRAPPC12, TRIB2, TRIM27, TSPYL4, TUNAR, TXNL4B, UBALD2, UBASH3B, USP15, VGF, VIPAS39, XPC, YPEL2, ZC3H12C, ZC3H4, ZFP36L1, ZFP36L2, ZNF503, ZNF57
Column: mmc6.xlsx-Table_S5B-Hs_4h_Bic_4AP

Genes (194): ABTB2, ADAMTS3, ADARB1, ADCYAP1, ADRA1B, AKIRIN1, AMD1, APLN, ARG2, ARID5B, ATG16L1, ATL2, ATP1B1, ATP2B1, B3GALNT2, BACH2, BAIAP2, BDNF, BICRAL, CALCB, CAMTA1, CBARP, CCDC184, CCNH, CEMIP, CEMIP2, CEP43, CHTF8, CHTOP, CITED1, CLK1, CLK4, CLN8, CNTN3, COX19, CPOX, CRACDL, CRY1, CYB5D2, DDX21, DDX28, DIO3, DIXDC1, DNAAF9, DNMBP, DUSP4, DUSP5, EIF4A3, ELOVL5, ELOVL7, ERF, ERRFI1, ESYT2, ETF1, ETV5, F2RL1, FAM167A, FBXO34, FGD3, FRAT1, FRAT2, GABRA4, GABRQ, GAD2, GCH1, GLA, GNB4, GNL1, GNL2, GORASP1, GPR50, GPR68, HCFC2, HIVEP2, HOMER1, HS3ST2, HTR2A, IDI1, IFRD1, INSYN2A, IQSEC3, JARID2, JMY, JUN, JUND, KCNA1, KCNC2, KCNK1, KCNK9, KCTD20, KLF11, LBH, LIMK2, LMNA, LRRC4, LURAP1L, MAK16, MAPKAPK2, MCHR1, NAB1, NAB2, NDEL1, NKD2, NOAZFP, NOP2, NPHP4, NPTX1, NR6A1, NUP50, NUP98, NYNRIN, OPRL1, PAK1, PAM, PCSK1, PDE3A, PDE4B, PDZRN3, PER1, PLCH1, PMEPA1, POFUT2, POLD3, PRPF4, PTCHD1, PTP4A1, PTPRR, RABGEF1, RAE1, RARA, RASGRP3, RCL1, RCOR1, RELB, RELT, REM2, REPS2, RETREG3, RGS16, RGS4, RHOQ, RND1, RNF19A, RPS6KA3, RTL1, RTL5, RTN4RL1, RTP1, SCG2, SEC24D, SERTAD1, SHC4, SIK2, SIK3, SLC20A1, SLC6A17, SORBS2, SOX21, SPATA2L, ST6GAL1, STAC2, STC1, STK40, STOML1, SV2C, SYAP1, TENT4A, TFDP2, TFRC, TLE3, TMEM187, TMEM198, TMEM200A, TNFRSF12A, TNFRSF9, TP53INP2, TRAPPC12, TRERF1, TRIM27, TRIM68, TSPYL4, TUNAR, UAP1, UBALD2, UPF3B, USP7, VGF, YPEL2, ZC3H12C, ZC3H4, ZFP36L1, ZFP36L2, ZHX2, ZMYND8
Column: mmc7.xlsx-Table_S6-late_response_genes_Hs_Mm_4h_Bic_4AP
Caption: genes, and we acquired a set of 198 human synaptic activity-regulated late-response (LR) genes (**Table S6**)  Table S6. Human Synaptic Activity-Regulated Late-Response Genes, Related to Figure 6Shown are DESeq2 results for human late response genes in response to one hour of Bic/4AP-treatment of 7 weeks differentiated hiPSCd neurons in co-culture with mouse primary hippocampal neurons

Genes (45): ARC, ATF3, BHLHE40, BTBD8, BTG2, C11orf96, CSRNP1, DUSP1, EGR1, EGR2, EGR3, EGR4, FBXO33, FOS, FOSB, FOSL2, GADD45B, GEM, GPR3, HIC1, ID1, IER2, IRF2BP2, JUNB, KLF6, MAGEL2, MCL1, MIDN, NFIL3, NPAS4, NR4A1, NR4A2, NR4A3, PDE10A, RASD1, RGS2, SIK1, SLC2A3, SOCS3, TENT5A, TIPARP, TOB1, TRIB1, ZNF184, ZNF331
Column: mmc4.xlsx-Table_S3-IE_genes_Hs_Mm_1h_Bic_4AP
Caption: Altogether we identified 47 human synaptic activity-regulated IE genes, all with upregulated RNA levels (**Table S3**)  Table S3. Human Synaptic Activity-Regulated IE Genes, Related to Figure 4Shown are DESeq2 results for human IE genes in response to one hour of Bic/4AP-treatment of 7 weeks differentiated hiPSCd neurons in co-culture with mouse primary hippocampal neurons

Genes (17): ARC, ATF3, BTG2, CSRNP1, FOS, GADD45B, GPR3, ID1, IRF2BP2, JUNB, KLF6, MCL1, NR4A1, NR4A2, NR4A3, RASD1, SIK1
Column: mmc5.xlsx-Table_S4-Hit_in_Query_List
Caption: human synaptic activity-regulated IE genes were all associated with transcription factor activity (Figure 4D; **Table S4**)  Table S4. Results of the ToppGene Suite Analysis of GO Category and Transcription Factor-Binding Site Over-Representation among Human Synaptic Activity-Regulated IE Genes, Related to Figure 4

Genes (21): ARC, ATF3, BTG2, CSRNP1, EGR1, EGR3, FOS, FOSB, GADD45B, GPR3, ID1, JUNB, MAGEL2, MCL1, MIDN, NR4A1, NR4A3, RASD1, RGS2, SIK1, TOB1
Column: mmc5.xlsx-Table_S4-Unnamed_11

Genes (29): ATF3, BHLHE40, BTG2, CSRNP1, DUSP1, EGR1, EGR2, EGR3, FBXO33, FOS, FOSB, GADD45B, GPR3, HIC1, IRF2BP2, JUNB, MAGEL2, MCL1, MIDN, NFIL3, NPAS4, NR4A1, NR4A3, RASD1, RGS2, SIK1, SOCS3, TOB1, TRIB1
Column: mmc5.xlsx-Table_S4-Unnamed_12

Genes (25): ATF3, BHLHE40, BTG2, CSRNP1, DUSP1, EGR1, EGR2, EGR3, FOS, FOSB, GEM, GPR3, IRF2BP2, JUNB, KLF6, MCL1, MIDN, NFIL3, NPAS4, NR4A1, NR4A3, RGS2, SIK1, TOB1, TRIB1
Column: mmc5.xlsx-Table_S4-Unnamed_13

Genes (25): ATF3, BHLHE40, BTG2, CSRNP1, DUSP1, EGR1, EGR2, EGR3, EGR4, FOS, FOSB, GEM, GPR3, HIC1, JUNB, KLF6, MIDN, NPAS4, NR4A1, NR4A3, RGS2, SIK1, SOCS3, TOB1, TRIB1
Column: mmc5.xlsx-Table_S4-Unnamed_14

Genes (24): ATF3, BHLHE40, BTG2, DUSP1, EGR1, EGR2, EGR3, EGR4, FOS, FOSB, FOSL2, GEM, HIC1, IER2, JUNB, KLF6, NFIL3, NR4A1, NR4A3, RGS2, SIK1, SOCS3, TOB1, TRIB1
Column: mmc5.xlsx-Table_S4-Unnamed_15

Genes (22): ATF3, BHLHE40, BTG2, DUSP1, EGR1, EGR2, EGR3, EGR4, FOS, FOSB, HIC1, IER2, JUNB, KLF6, NPAS4, NR4A1, NR4A3, RGS2, SOCS3, TOB1, TRIB1, ZNF184
Column: mmc5.xlsx-Table_S4-Unnamed_16

Genes (22): ATF3, BTG2, DUSP1, EGR1, EGR2, EGR3, EGR4, FOS, FOSB, FOSL2, GEM, HIC1, IER2, KLF6, NFIL3, NR4A1, RGS2, SOCS3, TIPARP, TOB1, TRIB1, ZNF184
Column: mmc5.xlsx-Table_S4-Unnamed_17

Genes (20): ATF3, BHLHE40, BTG2, DUSP1, EGR1, EGR2, EGR3, EGR4, FOS, FOSB, GEM, IER2, KLF6, NFIL3, NPAS4, NR4A1, SOCS3, TOB1, TRIB1, ZNF184
Column: mmc5.xlsx-Table_S4-Unnamed_18

Genes (18): BHLHE40, BTG2, DUSP1, EGR1, EGR2, EGR4, FOS, FOSB, FOSL2, GEM, KLF6, MAGEL2, NFIL3, NR4A1, SOCS3, TRIB1, ZNF184, ZNF331
Column: mmc5.xlsx-Table_S4-Unnamed_19

Genes (14): BTG2, DUSP1, EGR1, EGR2, EGR3, FOS, FOSB, FOSL2, NFIL3, NPAS4, NR4A1, SOCS3, TOB1, TRIB1
Column: mmc5.xlsx-Table_S4-Unnamed_20

Genes (13): BHLHE40, DUSP1, EGR1, EGR2, EGR3, EGR4, FOS, FOSB, FOSL2, KLF6, NPAS4, SOCS3, TOB1
Column: mmc5.xlsx-Table_S4-Unnamed_21

Genes (12): BHLHE40, DUSP1, EGR1, EGR3, EGR4, FOS, FOSB, FOSL2, GEM, NPAS4, SOCS3, ZNF331
Column: mmc5.xlsx-Table_S4-Unnamed_22

Genes (14): BHLHE40, DUSP1, EGR2, FOS, FOSB, FOSL2, GEM, NFIL3, NPAS4, SOCS3, TIPARP, TRIB1, ZNF184, ZNF331
Column: mmc5.xlsx-Table_S4-Unnamed_23

Genes (11): BHLHE40, EGR4, FOS, FOSB, FOSL2, NFIL3, NPAS4, SOCS3, TRIB1, ZNF184, ZNF331
Column: mmc5.xlsx-Table_S4-Unnamed_24

Genes (7): EGR4, FOSB, FOSL2, NFIL3, NPAS4, SOCS3, ZNF331
Column: mmc5.xlsx-Table_S4-Unnamed_25

Genes (7): DUSP1, FOS, FOSB, FOSL2, IER2, NFIL3, NPAS4
Column: mmc5.xlsx-Table_S4-Unnamed_26

Genes (6): DUSP1, FOS, FOSB, NPAS4, SOCS3, TIPARP
Column: mmc5.xlsx-Table_S4-Unnamed_27

Genes (48): ARC, ATF3, BHLHE40, BTBD8, BTG2, C11orf96, CLK1, CSRNP1, DUSP1, EGR1, EGR2, EGR3, EGR4, ERF, FOS, FOSB, FOSL2, GADD45B, GEM, GPR3, HIC1, ID1, IER2, IRF2BP2, JUN, JUNB, JUND, KLF6, MAGEL2, MCL1, MIDN, NFIL3, NPAS4, NR4A1, NR4A2, NR4A3, PDE10A, PER1, PPP1R15B, PTP4A1, RASD1, RGS2, SIK1, SLC2A3, TIPARP, TRIB1, ZNF184, ZNF331
Column: mmc3.xlsx-Table_S2A-Hs_Mm_1h_Bic_4AP
Caption: hiPSCd neurons 1 hr after Bic/4AP addition to the 7-week mixed-species cultures (Figure 4A; **Table S2**)  Table S2. DESeq2 Results Showing Human Genes with Significantly, i.e., with padj < 0.1, Changed RNA Expression Levels in Response to 1 hr of Bicuculline and 4-aminopyridine, Related to Figure 4DESeq2 results showing human genes with significantly (padj < 0.1) changed RNA expression levels in response to one hour of Bic/4AP-treatment of 7 weeks differentiated hiPSCd neurons in co-culture with mouse primary hippocampal neurons. DESeq2 results showing human genes with significantly (padj < 0.1) changed RNA expression levels in response to one hour of Bic/4AP-treatment of 10 weeks differentiated hiPSCd neurons

Genes (41): ARC, BHLHE40, BTBD8, BTG2, C11orf96, CSRNP1, DUSP1, EGR1, EGR2, EGR3, EGR4, FBXO33, FOS, FOSB, FOSL2, GADD45B, GEM, HIC1, IER2, JUNB, KLF6, MAGEL2, MCL1, MIDN, MYCN, NFIL3, NPAS4, NR4A1, NR4A2, NR4A3, PDE10A, RASD1, RGS2, SIK1, SLC2A3, SOCS3, TENT5A, TIPARP, TOB1, ZNF184, ZNF331
Column: mmc3.xlsx-Table_S2B-Hs_1h_Bic_4AP

Paper: PMC5236011 (part 14 of 14)
